Source: Rummagene, which extracts columns of genes from supplementary tables. Genes are given as human symbols even where the study used another organism, and not in the table's order.

Genes (10): APAF1, BAK1, BBC3, CFLAR, FAS, MAP2K7, PCNA, RASGRF2, TJP1, TUBA1B
Column: animals-15-03123.nxml-Table_7-Gene_Name_1

Paper: PMC12607782
